Gene lists read by software from the paper's tables and supplementary files (Rummagene). Names were converted to human gene symbols, whatever the organism studied; row order is not kept.

Genes (7): CX3CL1, CX3CR1, GAPDH, GRIA1, GRIA2, GRIN2A, GRIN2B
Column: nihms-2089379.nxml-Table_1-Target

Paper: PMC12201963
